Paper: PMC11466595
Source: Rummagene, which extracts columns of genes from supplementary tables. Genes are given as human symbols even where the study used another organism, and not in the table's order.

Column: mmc7.csv--TF
Genes (310): NR1H3, STAT4, HOXB6, NFE2L1, EGR1, GATA3, TCF21, SPI1, ETV1, BPTF, EOMES, ELF5, TBX3, MAX, CREB3L2, NFATC2, BCL6B, KLF6, GATA6, RUNX1, ZNF467, DMC1, ARNT, SOX6, MYC, CREB3, BATF3, MEF2A, MXD1, TWIST2, HOXA7, LHX6, FOXF1, FOXA1, CEBPZ, ATF4, HMGN3, ATF6, RFX3, IKZF1, PRDM1, FOXP1, PPARGC1A, SP100, ZBTB7A, NFIA, THRB, PURA, SOX4, FOXN2, FOSB, SOX11, NFATC1, SMAD1, ZNF267, ELF2, KLF3, NUAK2, POLR2A, LMO2, PRNP, RB1, IRF1, TGIF1, GATA5, TFDP2, NONO, RORA, OSR1, MYB, CHD2, CEBPA, RARB, FOXO1, SNAI2, NR2F2, IRX5, RBPJ, NFIB, KLF12, TCF3, MYLK, MSRA, ZEB1, TPI1, NFIC, KLF15, POLE4, SOX17, AHR, FLI1, ID4, HIC1, CREB1, EBF1, JUND, NFIX, TFCP2L1, SETDB1, ERG, ETS2, NR4A1, FOXN3, RARA, KLF5, PHLDA2, IRX2, CBFB, ATF3, RREB1, MEF2C, NUAK1, CREB5, LTF, PRDM6, IRF6, IRF8, CUX1, TFEC, DMRTC2, YBX1, IRX1, FOXK1, MITF, HIVEP2, MYEF2, TFF3, GTF2I, GTF2B, RCOR1, KLF11, KDM5A, SMAD5, MAFF, NF1, ZMIZ1, JUNB, CREBL2, IRF5, BHLHE40, SMAP2, TEAD1, STAT3, RARG, SMARCA4, MTA3, SOX7, GATA2, NELFE, TCF4, SFPQ, GRHL2, NR3C2, STAT1, RAD21, RXRA, PPARG, VEZF1, KLF9, FOXQ1, CREB3L1, RUNX3, KLF2, PBX1, CREM, ELF1, CEBPB, POU2AF1, FOXO3, BCL6, CERS4, FOXK2, REL, HOXB3, TEAD3, NR2F6, ETS1, TRAF4, RUNX2, HEY1, TEF, EP300, RFX2, NFIL3, NFE2L3, MBNL2, RELA, GPD1, RLF, CEBPD, BCL11A, TAF7, MXI1, NKX2-1, ZNF23, SOX2, TCF7, FOXF2, ETV6, BACH1, NFATC4, FOXA2, SREBF2, PRDM16, PPARD, GABPA, HOXA5, TBX2, HES1, NCOR1, EZH2, IRF2, FOSL1, AR, DDIT3, SREBF1, ZNF503, LEF1, SMAD6, EHF, KLF7, JDP2, FOXP2, SOX5, SPIC, MIOS, HIF1A, IRX3, NR3C1, GLIS2, DBP, POLD2, PRDX5, ZNF664, ESRRG, TBX21, TCF7L2, ZNF579, ESR2, TCF7L1, BCL3, IRF3, NR1D1, NR1D2, MBD2, KLF4, HBP1, HSF1, TBX1, STUB1, XBP1, RAB2A, SOX12, HNF1B, BHLHE41, NR2F1, SOX9, ATF7, PAX5, TP73, EGR2, TRPS1, ARID5B, TCF12, BACH2, TRIM28, IRF9, HMBOX1, MECOM, ELF3, SOX13, TAL1, SIX4, ETV5, FOXJ1, FOXC1, ENO1, YY1, JUN, MXD4, THRA, ETV3, SETBP1, BCLAF1, CBX3, MAF, NFKB1, FOS, TBL1XR1, IRF7, SOX18, TP53, MAFB, MECP2, TEAD2, SPIB, NFAT5, HMGB1, RBM3, KLF10, BAD, FOSL2, ATOH8, ELK3, MEIS1, CTCF, BCL11B, POU2F2, SMAD3, NFE2L2

Column: mmc10.csv--gene
Genes (1490): NRP1, PHF20L1, COQ4, TSHZ2, SEC11C, PDLIM2, MTCH1, GALNT5, ANKRD11, IRX2, SCAF11, SARAF, TOP1, SECISBP2L, SLC6A14, JUNB, C22orf15, PIERCE2, FCER1G, EFEMP1, HSBP1L1, RDH5, DNMT1, PRSS23, RPS20, NDUFB1, PPP1R35, PRKAR1A, ANKRD36C, HLA-E, LMO7, ARPC2, ATP6V1G1, GADD45G, H3-3A, MMD, MACROH2A1, EEF2, ERGIC1, CLDN18, SRSF11, TAX1BP3, ARFRP1, MPG, KANK2, SCGB2A1, GADD45GIP1, NDUFS7, NIBAN1, ISOC2, CBX3, OVOL2, PFN1, DCAF7, UBXN11, PLEKHA5, RPS5, MESD, FNIP2, PNRC1, SERINC1, ARL6IP1, HSPE1, TCN1, SOX2, SPINT2, C1QB, PFDN5, TMCO1, UGT2A1, HINT1, DCAF5, ZBTB7B, EEF1G, KLF9, HMGN2, CLDN10, ODAD1, HOPX, NR4A1, RPL32, MLLT6, TPM1, C6, SLC44A4, HADH, SLC27A2, TPT1, CFAP144, HLA-B, QARS1, RAB5IF, SERPINB11, SLC5A8, KRT10, PTGES3, DSP, COX4I1, MT3, WWC2, CD164L2, ATRX, DOC2A, RPS23, MUC5B, DDX17, TRIM8, ASAH1, DYNC1LI2, GANAB, NEDD4L, DAPK2, RHOD, MOB3B, UBA52, CALCOCO2, ZNF506, ST6GALNAC1, LSR, LGALS3, MRPS18A, FKBP2, DDRGK1, SAT1, PTPRZ1, NOS2, C9orf78, CHP2, POSTN, MDK, HECTD1, RPS17, SERPING1, FABP5, RPS21, NOP53, SERPINB2, RPL19, DDX27, PLEC, LDLR, H2AC19, FAU, AGTRAP, ERG28, EI24, ANO6, PRAF2, GALNT6, PIP5K1B, SELENOS, P4HTM, PER1, GCHFR, LYZ, PLS3, MUC4, MSN, SNF8, ATP5MC2, FAM3C, ABHD2, FXYD3, AREG, BBOF1, CHMP3, ABCA1, CDK2AP1, CLN3, CCDC78, CES1, ALDH3A1, SDCCAG8, LRRC8A, GALNT1, CLIP1, OAT, ZNF511, H1-10, DENR, CFB, CTTN, HEBP1, SH3BGRL3, ROMO1, ZC3H12A, MARCHF7, PDLIM4, SORL1, RETN, HNRNPA3, KRT23, PIP, ARL1, RPS8, RABAC1, MIDN, RPS3, RPL22, CERS4, FRG1, NME1-NME2, RPL38, MT-ND4, H1-2, SERPINB6, CXCL17, RNH1, EIF1AX, ZBTB20, WDR83OS, MFHAS1, RAB27A, PTPRU, CD24, MSMB, EPRS1, TST, ATP5MJ, ERBIN, C1QA, NFAT5, MIA3, RPL34, MYBPHL, UBXN1, USF2, ZNF385B, CYBA, SIGIRR, CIMIP2B, IRF3, CEBPD, ATP2C2, AGBL4, FUS, ANXA3, TMOD3, IER2, TM9SF3, C3, CFAP96, GPD1L, GPS1, TRIP11, ACTN4, RPL5, SMAD9, ABCA3, ITPRID2, NME3, DHRS9, PLAAT4, EGR1, CDC42EP5, CFDP1, ELOB, SNX17, ST3GAL1, RHOBTB3, PNISR, HSPA8, DRAM1, CD44, ETFB, BTG1, HSDL2, AHNAK2, RPS13, BSCL2, CYSTM1, RPL13, NFKBIA, ARGLU1, GET4, CSNK1G2, DNAJC10, CLIC1, ADH7, TYROBP, PABPC4, AQP5, YBX1, CLDN4, IRF1, ARMCX3, VAMP5, CHD4, SH2D4A, MCL1, WDR82, IFI27, ATP2A2, EDEM3, GAS6, CNPY2, PPL, TRAK1, PISD, FOSB, ALDH1L1, NHERF1, ACYP1, C10orf95, ABCA5, PTOV1, C5orf15, PRR4, EIF4G1, GPRC5A, BANF1, SLC40A1, KRAS, MT-CO1, LAMP3, CSTPP1, TGFBR2, PARD3B, TPM4, TATDN1, LKAAEAR1, CCDC74B, ID4, SRP14, TM9SF1, IGFBP2, TCF25, ZFTRAF1, EIF1B, SCIN, NPM1, CTSC, MYRF, TUBA1C, MUC5AC, PSAP, FBP1, NME2, HDLBP, MAGED2, TNFSF10, AQP3, STMN1, RAP1A, EIF3B, IER5L, BCL2L2-PABPN1, TRIM56, ELAPOR2, ARHGEF35, DOK4, GFPT1, ZFP36L2, TFF3, PLS1, TMSB4X, ADIRF, MT-ND3, TCIM, HLA-DRB1, CEACAM6, H3-3B, ATP5MG, PPP4C, CTDSP2, ZNF106, CHTF8, KMT2C, ATP5ME, NICOL1, SYBU, SPSB3, DNAH10, FAM114A1, TMEM243, TACSTD2, CLDN7, RERE, NUBP2, LYPD2, EIF4EBP3, RNF213, PPP2R5A, EEF1A1, CLXN, BTBD2, MBP, KRTCAP2, SNX30, KLF6, SWAP70, GOLGA4, BNIP3L, CCDC107, HSP90B1, LRPAP1, RND3, PTPA, USP54, AGR3, SLC31A1, A4GALT, PTN, AMOTL2, MARCKS, DUSP1, NPC2, SOX21, SUSD2, MYLK, HSP90AA1, ATF3, SDC1, NUCLEOLIN, EML4, SLC25A48, NUMA1, UNC93B1, SET, UQCR11, LGALS3BP, CALM1, MAGI3, MALL, CDK2AP2, RAB13, TECR, PPM1G, PURA, CTSS, DALRD3, LRRC26, H2AC20, TMEM54, UQCC2, TCEAL9, C6orf89, ABLIM1, RALY, RPS9, WIF1, RPS4X, KIF21A, DCDC2B, MIDEAS, ZG16B, VILL, SMAD5, HLA-DQA1, ATP8A1, ZBTB16, SLC11A2, LPCAT1, BPTF, UAP1, ATP6V0C, CHCHD10, KDELR1, RPS7, NDUFAF3, HLA-DPA1, NOPCHAP1, SMARCA4, EIF4E, RPL18, NR1H2, CLTB, MACC1, FUT6, IFI16, RPL10, SFTPA2, C6orf62, ACTB, SLC43A3, SMIM14, KLK10, ECRG4, ZFP36L1, ACSL4, HSD17B13, RBM39, MT1M, RPS4Y1, RAC1, NFKBIZ, CFAP141, TCEA3, FAM3D, RNPC3, RAC3, PRRC2C, ATP1B1, B9D1, SLC39A7, STAT1, RPL14, LRRC46, SYNPO, ADAM28, RAB11A, NGRN, SRI, DNAI1, CAPNS1, KLF5, TAX1BP1, RANBP2, EIF3C, SYTL2, UPK1B, AP2M1, BLOC1S1, S100A9, UQCRB, PARM1, PSCA, RPS19, RPS27, CD81, SFTA2, RDX, COA3, HSPA1B, NECTIN4, IBTK, TPI1, EPCAM, GRAMD2A, ELOVL5, MAPK15, FMC1-LUC7L2, CKB, GAREM1, PRKAB1, CFH, TJP2, ITLN1, ESD, SMARCD2, BRI3, ASRGL1, S100A6, RPL8, TMEM45A, HLA-DRB5, EIF3F, C8orf34, DYNC1I2, YIPF3, GBP3, FTH1, GPC3, PPIA, CNDP2, HAPSTR1, SCNN1A, RPS11, SRRM1, MAB21L4, CUTA, ZNF92, TEX26, PPP1CC, DRC9, PRR29, SBSPON, MSI2, HLA-C, RAB25, RPS6KB2, TRAPPC5, S100A14, SDCBP, PSENEN, HNRNPAB, GALNT7, RPL28, NTHL1, CCL15, UQCC4, CIRBP, SPACA9, NDUFA3, LY6E, LPP, PER2, CDIPT, C1orf115, TMPRSS4, ALDH3B1, DNAI2, ALDH2, CYFIP2, REV1, CITED2, SVIP, ARFGEF1, YWHAB, C18orf32, SLC16A9, PRKAA2, PPP1CB, GSPT1, SLC26A2, RPL6, MT-ATP6, KRT15, RNASEK, HLA-DRA, RPL10A, MTA1, CLDN3, SYT8, SEC14L1, RSRC2, SLC13A2, RAB34, GSTA5, AAK1, MT-ND5, CYBRD1, LSM12, PDE4DIP, PLPP2, LSM4, SPAG8, KRT5, NUCKS1, UPF1, APOE, CKAP4, PXDC1, CRACDL, TUBA1A, B4GALT4, TSPAN4, PSMB8, SQSTM1, MYLIP, ANXA1, PERP, GAMT, PRR13, ADSS2, SEC31A, CHL1, KIDINS220, GPAA1, FOLR1, VSIG2, HCFC1, RPL41, PSMD3, CDHR3, SELENBP1, GOLM1, ANXA5, MGST3, SDF4, NELL2, LYPD6B, DYNLRB1, RPLP1, PAPSS1, POLR2L, CLINT1, RAB2A, ARID4B, CCN1, C5, UBXN4, GNB2, GSTA2, GPX1, VEGFA, APOD, BNIP3, RPS14, RHOB, MAP1LC3A, ERICH3, ARPC3, MT1X, CLDN8, VWA3A, ECI2, BAZ2B, SPEF1, TRIM2, PCSK1N, GOLGA2, B4GALT5, ACBD3, NCMAP, ATP6V0E1, FUNDC2, TXNIP, CXCL1, MKNK2, CIBAR2, NWD1, GSTA4, DMAC1, VCP, MAP1LC3B, SNRNP70, AKAP9, DPP7, ANXA2, PRKCSH, MRPL12, SFTPC, PHF10, DST, APOC1, CD151, EIF5B, FAHD2B, CIB1, CST1, GABARAP, CFAP157, ANKRD28, NHERF2, MYL6, COX6A1, C1orf116, SSU72, RPS15, RPL36A, UACA, EZR, TSPAN8, RPL35A, C16orf89, PDXK, HERC1, MPHOSPH8, WARS1, PLD3, DNAJC15, HLA-DMA, PTGR1, TTC19, ARHGAP32, ERLN, XBP1, H2AZ1, CELF1, TRMT112, PSMA7, CD99, MT-ATP8, RAB5C, FAM174A, RBM4, PSMA6, FOXJ1, BST2, TMPRSS2, CIMIP1, RPL26, SEC62, SH3BGRL, PGLS, NDUFV3, POR, PPIB, PIERCE1, IL33, IGFBP7, BTF3, BRD4, HSPA5, TXN, DHX36, CHMP1B, SFTPA1, SPATS2L, UBE2M, PDRG1, VMP1, DRC1, NRP2, WSB1, TEKT2, CREB3L1, H2AZ2, IK, MSANTD3-TMEFF1, TKT, TMC5, PRDX6, SPAG6, TMED4, TRIM44, TRAPPC1, COX6B1, TFPI, MRAP2, SPAG7, SDC4, MYH14, CREBL2, CA8, RPL24, GNAQ, HSPE1-MOB4, MS4A8, FAM133B, WFDC2, LPIN2, TMBIM1, ZFP36, HNRNPM, FKBP6, MYL9, NAA20, ERCC1, RPL7, CAST, HS3ST1, CCDC186, ABHD17A, RPL37, WDR54, TRIM39, MRPS18B, NR4A2, SACK1D, ARC, ID1, CAV2, IFITM3, BTG2, NAP1L1, HGD, UTP20, DHRS7, ISG20, TUSC3, HNRNPR, TSPAN12, CPNE3, CEACAM5, SERBP1, SAA1, NUCB1, CRIP1, MT-ND4L, SYNJ2BP, BIK, ASH1L, MT-ND6, TIMP1, PMAIP1, PIM3, HSBP1, TUBA4B, KRT8, SLTM, MAGED1, PRPSAP1, IRX1, CIMAP1B, HES4, CPD, DNAAF3, JPT1, PDIA3, ID3, FAM107B, TMEM176B, UGCG, ENDOD1, BRD2, FAM234A, SMARCA2, SGSM3, DDX5, RPL21, FOXP1, SMAP1, ARL2, SLFN5, C21orf58, DYNLL1, PPP4R2, ST6GAL1, FGFR2, ECHDC3, RAB11FIP1, EIF3G, RBM47, C12orf57, ULK4, FLNA, TUBB4B, EIF4G2, UCP2, SH3GLB1, NUDT9, RBPMS, FABP4, NSUN7, SMARCC1, ZMYND10, NPNT, YTHDC1, BPIFA1, DMKN, ESF1, COX7A2, MACO1, PHACTR4, DNAH6, ATF4, ATP5F1B, C12orf75, SFTPB, LRP10, KIF5B, ADH1B, ATP5IF1, VPS4B, KTN1, CYB5A, DDIT4, SURF1, C11orf58, PRPF6, KIAA0319L, JUN, SNRPB2, SELENOW, EPS8L1, CALR, GCC2, AKR7A2, TMEM98, AGR2, PHC2, CCDC74A, CHMP2A, DARS1, UBALD2, TSPYL2, HBP1, SERPINB1, MT-ND1, RSBN1, STEAP4, BLVRB, TMEM265, ST3GAL5, BASP1, DENND6B, CCDC24, ANG, NR2F2, ADNP, COXFA4, RHOA, NDUFA1, ERGIC3, IRX3, PRR15, FCGRT, RPL36AL, EPHX1, PAK1, SLC7A1, NACA, RPL3, ST14, RPS18, RBM25, LSM7, LBH, KCNK6, PMM1, LMO3, CHP1, S100A13, NFATC3, ZDHHC9, PDLIM5, NDUFS6, BPIFB1, NIBAN2, MTHFR, ATP5PO, FAM174C, NFATC2IP, EXOSC6, ZNF326, LDHB, LTF, AQP4, FKBP8, CCDC80, MARCHF6, LTBP3, FAM120A, ITGA2, RPL30, ERP29, ITGB1, CFAP126, MED25, MT-CYB, RABL2A, SESN1, UQCRQ, PLCB4, GABRP, SERINC2, DEPTOR, CLCA1, RPN2, GNG5, ERLEC1, SLC34A2, HSP90AB1, RGCC, ADH1C, IER3, OGA, HSPB1, IMPA2, MGP, NUDT4, RAB11B, PPP1R13L, UBTD1, GET1, ITGA3, CD74, MYCBP, LAPTM4A, EEF1B2, RPL7A, CATSPERD, SCGB1A1, DYNLT1, RPL18A, PDE8B, HOATZ, STN1, HBEGF, S100A10, ARID1B, TPPP3, SLC38A2, S100A2, ERRFI1, ATP5PD, TCF4, RPL12, C1QC, UBE2S, HYI, NARS1, HSD17B11, MLLT10, RPS12, FOXN3, TMEM59, MRPS12, GTF2I, TSPAN13, SERPINB4, CFAP77, RNASE1, CMTM4, CMYA5, CADM1, ICAM1, TNRC6B, CTSH, HNRNPA2B1, MRPS24, COMMD4, APP, PDIA4, ANAPC11, SHH, DDX1, C7orf57, PLAAT2, RPL37A, XIAP, PTTG1IP, JAKMIP2, TNFRSF14, ERO1A, PRSS8, CTNNA1, PKIB, MPDU1, NFE2L2, PACRG, FTO, FMO2, PRP4K, SLC75A1, KRT17, CD52, ADGRL2, RASSF7, EIF3H, SERPINF1, PSMB9, SLC1A5, ZC3H13, CHST6, PRPF38B, PLAC8, LLPH, EIF3E, GSN, STUB1, GON4L, B2M, SPDEF, CYP4X1, RPLP2, SEPTIN9, ABCA13, SLPI, DNAJC3, STIM2, EHF, TMBIM4, FABP6, MYL12B, RPS24, PTPMT1, RDH10, CAPS, RNF145, RPL13A, FBXW5, TENT5A, RPS6KA1, CLIC3, RPL29, TMBIM6, RACK1, VPS37B, IFITM1, GUK1, DESI2, COX6C, GSTM5, TCTN1, RPL36, RSPH9, WDR38, BCAS1, CLU, VAPB, WASF2, MXD4, CCNA1, APH1A, DDX39B, WEE1, COPS9, ALPL, EEF1D, ECE1, POLR2J3, GSTA1, LRATD1, COPB2, GALE, LMAN1, MAPK6, ALKBH7, CILK1, CXCL8, ALCAM, KLK11, MYO1B, KMT2E, GPX3, CLIC5, PSMD13, DDX46, PBXIP1, PRDX1, MAN1A2, PDXDC1, BCLAF1, CXCL3, MT-CO3, KARS1, CBR1, ATP5F1A, NDUFS5, DEFB1, LIPH, MT-ND2, SRSF9, MGST2, SEMA3B, S100A11, SON, S100P, NUCB2, LMO4, ELAPOR1, PCBD1, ITPRIPL2, TRAF4, TPR, RSRP1, HES1, PSMD7, DNAJA1, HINT2, RPS26, EDF1, ATP6V1C2, FHOD1, CERT1, UGP2, GOLGB1, SPP2, ACTR2, TSPAN1, ATP5PF, DGCR2, VAMP8, PTMA, NTN4, SCGB3A2, EMP2, CHD2, MAPRE3, RPS2, RPL27, ATG101, LMNA, NKX2-1, CUEDC2, F3, TSC22D4, CXCL2, ADGRF1, MBIP, CFAP73, SLK, OTUB1, CRYM, ATP5F1E, PBX1, EHD4, PLK2, PDE4D, FOS, PGRMC1, NAPSA, ZDHHC1, SELENOK, RASD1, H2AJ, SELENOH, TTC3, HLA-DPB1, IFITM2, GNAS, NTS, CD63, CRISP2, HNMT, RPL27A, SERPINA1, CYP20A1, CALML4, CTSL, TMEM150A, CINP, SYNE2, CFL1, NHSL3, FAM177A1, C19orf33, APLP2, RPS3A, MIF, EPN1, MAL2, MTARC2, MRPL43, CD9, DAD1, RPS29, MMP7, GADD45B, ZCRB1, NDRG1, FCGBP, MAPK10, ATP1B3, PPDPF, RPSA, RPS25, USP22, BCAM, COX7A1, H4C3, GNE, DLG1, SPRING1, IL1R1, TNRC18, RPS15A, ALOX15, CLTA, MT2A, TPM3, MUC16, SLC12A2, USP53, GOLGA5, CRIP2, DNAL4, SAA2, DNALI1, TIMP3, CFAP90, ARF5, LIMA1, YWHAZ, TOMM7, VPS28, CHST9, CCPG1, SERPINB3, VARS2, EMB, MT1F, ATOX1, CNBP, PTK7, FTL, ACTR1B, TMEM231, AURKAIP1, CFAP47, EDEM1, SREK1IP1, ZFPM1, BTG3, LMAN2, PGM2L1, SGK1, LRRC58, CD164, SSNA1, TSPAN3, ZKSCAN1, MT1E, CAP1, BSDC1, HADHA, HLA-A, XRCC5, MRPS34, CSRP1, RNASE4, SCGB3A1, CTSD, MET, MTSS1, EIF1, IRS2, SFTPD, NHP2, OPTN, RANBP1, RPS16, GSTA3, CAMK1D, CSTA, HEBP2, RUVBL2, CGNL1, MT-CO2, SYAP1, EBPL, FGD6, PIGR, ARPC1A, CYP4B1, LASP1, MGST1, KLF4, TGOLN2, TGM2, AKR1C3, TLE5, MAP3K20, KRT7, ANKRD10, PRKCQ, KCNE3, SNTN, MLEC, FOXA2, WBP1, SETD5, MYH9, RRBP1, FAAH, EIF3A, EIF3K, SAXO4, KRT18, STARD10, ATP12A, PGAM1, MICOS13, RIMS1, ALDH1A1, JUP, ATP5F1D, SH3PXD2A, RPS10, ACSL3, COMT, MRPS33, KLF3, DLEC1, ATP5MF, SNCA, TUBB2A, CTDSP1, SKIC3, RPL17, PYURF, DYNLL2, CD55, VIM, VMO1, RPL39, OST4, LARP4B, TRIR, RPL11, ANAPC4, CIMAP3, NECTIN2, DCXR, LIMCH1, ANXA4, UBB, CAVIN2, LGALS1, EIF3J, CSNK1A1, RNF19A, CLCA2, LTA4H, RTF1, NSD3, CST6, PLA2G1B, ADGRF5, RALBP1, GALNT3, LAMTOR5, RPL23, BICDL2, KRT19, STMP1, HP, JTB, CDH26, HIPK2, ARL8B, RPLP0, HMGN3, PA2G4, RPL9, S100A16, RBM26
